Paper: PMC5741248
Source: Rummagene, which extracts columns of genes from supplementary tables. Genes are given as human symbols even where the study used another organism, and not in the table's order.

Column: pone.0190179.s009.doc-0-Gene_name; pone.0190179.s008.xlsx-correlation_matrix-Unnamed_1; pone.0190179.s008.xlsx-correlation_matrix-Unnamed_87; pone.0190179.s008.xlsx-top_correlations-Unnamed_2
Caption: TKT [75]. Thus, the robust DIO1-induced upregulation of genes which are known Nrf2 targets (**S5 Table**)  NRF2-targets affected by DIO1 expression.ND: no data.(DOC)  Click here for additional data file
Genes (83): NMI CRYZ P3H2 STXBP2 AFAP1L2 MVP RIPK1 LACTB CCN1 PLAU SLC7A5 LASP1 AP3B1 ERAP1 AKR1C3 FMNL2 ADAMTS1 ABCB6 PLOD2 HMGCS1 CYP4F11 MICAL3 YWHAH S100A2 ASAP1 IDH2 DHFR S100A11 LRRFIP1 TKT TMX2 TAGLN NDUFA3 GSDME OCIAD2 AKR1B1 APBB1IP NAMPT PODXL FSTL1 CD74 AKR1C2 MAP4K5 FAH SLC3A2 UGT1A6 PLCB4 RAP1GAP NMT2 SUN2 IMMT PPIF ENAH MFGE8 DPP9 ANPEP AKR1C1 ATP2C1 TGFBI NANS GCLC UGDH NCEH1 UBAC2 NF2 AKR1B10 FHL1 EIF4A2 PSMB5 PLS3 WIZ TGM2 ITGAV UBA6 TBC1D2 EEA1 STAT3 PARP4 RBKS EPHA2 SCRN1 ANXA3 AP2B1

Column: pone.0190179.s005.doc-0-PRIMERS
Caption: (qPCR) was performed on LightCycler® 480 (Roche Diagnostics) using primers and probes given in **S1 Table**  Primers and probes used for qPCR.(DOC)  Click here for additional data file
Genes (13): TBC1D2 AKR1C1 DIO1 AKR1C2 SLC3A2 S100A2 PLAU WIZ NMI TGM2 HPRT1 SLC7A5 ACTB
